Paper: PMC8665645
Gene lists read by software from the paper's tables and supplementary files (Rummagene). Names were converted to human gene symbols, whatever the organism studied; row order is not kept.

Column: fcab245_supplementary_data.docx-0-Gene_ID
Caption: of genes of interest was normalized to cdc-42. The primers used are listed in **Supplementary Table 2**  Click here for additional data file
Genes (46): AGA, ARSA, ARSB, ATP13A2, ATP6V0A1, CLCN7, CLN3, CLN8, CTNS, CTSA, CTSF, GALC, GALNS, GBA2, GLB1, GNPTAB, GNPTG, GNS, GRN, HEXA, HEXB, HGSNAT, HPS1, HPS3, HPS4, HPS5, HPS6, HYAL1, IDS, IDUA, KCTD7, LAMP2, LIPA, LYST, MAN2B1, MANBA, MCOLN1, MFSD8, MYO5A, NAGA, NPC1, PPT1, RAB27A, SCARB2, SGSH, SLC17A5
